Paper: PMC10688337
Source: Rummagene, which extracts columns of genes from supplementary tables. Genes are given as human symbols even where the study used another organism, and not in the table's order.

Column: jvi.00424-23-s0002.xlsx-S1_nsp12_Nterm-Unnamed_2
Caption: jvi.00424-23-s0002.xlsxInteractome/mass spectrometry data  Click here for additional data file
Genes (768): AAAS, AARS2, ABCD3, ABCF1, ABCF2, ACAD9, ACADM, ACADSB, ACOT9, ACSL3, ACTG1, ACTN4, ACTR2, ACTR3, ADRM1, AFG3L2, AGPS, AIFM1, AIMP2, AKAP8L, ALB, ALDH18A1, ALDH1B1, ALDH2, ALDH3A2, ALDOA, ALG1, ALG5, ALYREF, AMBRA1, AMFR, AMOT, ANXA2, AP2A2, APMAP, APOD, ARF4, ARG1, ARL6IP1, ARL6IP5, ARL8B, ARPC1A, ARPC1B, ARPC2, ARPC3, ARPC4, ATAD1, ATAD3A, ATF6B, ATG9A, ATP13A1, ATP1A1, ATP1B3, ATP2A2, ATP2B1, ATP5F1A, ATP5F1B, ATP5F1C, ATP5MG, ATP5PB, ATP5PO, AUP1, AZGP1, B4GAT1, BAG2, BAG5, BAG6, BCAP31, BLMH, BSG, BTF3, BUB3, C1QBP, CAD, CALM3, CALML5, CAMK2D, CANX, CAPRIN1, CAPZA1, CAPZB, CASP14, CAT, CCAR2, CCDC157, CCDC47, CCT2, CCT3, CCT4, CCT5, CCT6A, CCT7, CCT8, CD47, CDC42, CDK5, CDKAL1, CDSN, CFL1, CHP1, CISD2, CKAP4, CKAP5, CKB, CLN6, CLPB, CLPTM1, CLPX, CLTC, CLU, CNOT1, COMT, COPA, COPB1, COPB2, COPG1, COQ8B, CORO1C, COX4I1, COX6C, COXFA4, CPNE3, CS, CSE1L, CSNK2A1, CSNK2B, CTNND1, CTSD, CTTNBP2NL, CYB5A, CYB5B, CYB5R1, CYB5R3, CYC1, CYP51A1, DAD1, DARS1, DBN1, DBT, DCAKD, DCD, DDB1, DDOST, DDRGK1, DDX1, DDX17, DDX20, DDX21, DDX39A, DDX3X, DDX5, DHCR24, DHCR7, DHX15, DHX30, DHX9, DNAJA1, DNAJA2, DNAJA3, DNAJA4, DNAJB1, DNAJB11, DNAJB12, DNAJB6, DNAJC1, DNAJC10, DNAJC7, DOCK7, DOLPP1, DPM1, DRG1, DSC1, DSC3, DSG1, DSG2, DSP, DYNC1H1, DYNLL1, EARS2, EBP, EEF1A1, EEF1E1, EEF1G, EEF2, EFTUD2, EIF2S1, EIF2S2, EIF2S3, EIF4A1, EIF4A3, EIF5B, ELAVL1, EMC1, EMC2, EMC3, EMC4, EMC6, EMC7, EMC8, EMD, EMG1, ENO1, EPHX1, EPPK1, EPRS1, ERLIN2, ERP44, ESYT1, ESYT2, ETFA, FABP5, FAF2, FAM3C, FAR1, FARSA, FASN, FASTKD2, FASTKD5, FDFT1, FKBP8, FLG, FLG2, FLII, FLNA, FLNB, FMR1, FTSJ1, FXR1, G3BP2, GALNT2, GANAB, GAPDH, GCDH, GCN1, GEMIN4, GIGYF2, GLG1, GLUD1, GNAI2, GNAI3, GNB1, GNB2, GNL3, GNPAT, GOLT1B, GPAA1, GPX8, GSN, H1-4, H2AC11, H2BC3, H3C1, H4C13, HACD3, HACL2, HADHA, HADHB, HAT1, HAX1, HDHD5, HK2, HLA-A, HLA-B, HLA-C, HM13, HMOX1, HMOX2, HNRNPA1, HNRNPA2B1, HNRNPA3, HNRNPC, HNRNPD, HNRNPF, HNRNPH1, HNRNPK, HNRNPM, HNRNPR, HNRNPU, HRNR, HSD17B10, HSD17B11, HSD17B12, HSD17B4, HSDL2, HSP90AA1, HSP90AB1, HSP90B1, HSPA1A, HSPA5, HSPA8, HSPA9, HSPB1, HSPD1, HSPH1, HUWE1, IARS1, IARS2, IGF2BP1, IKBIP, ILF2, ILF3, IMMT, IMPDH2, IPO4, IPO7, IQGAP1, IRS4, ITGB1, ITPR2, ITPRID2, JAGN1, JUP, KARS1, KPNA2, KPNB1, KPRP, KRT1, KRT14, KRT15, KRT16, KRT17, KRT2, KRT3, KRT33B, KRT6A, KRT77, KRT78, KRT80, KRT9, KTN1, L2HGDH, LBR, LCLAT1, LDHB, LETM1, LGALS7, LIMA1, LMAN1, LMAN2, LMNA, LMNB2, LPCAT1, LPL, LRCH3, LRIG2, LRPPRC, LRRC59, LRRFIP2, MAGED2, MAGT1, MATR3, MCM3, MCM5, MCM7, MDH2, MDN1, MGAT2, MIF, MLEC, MMGT1, MOB4, MOGS, MOV10, MPDU1, MPRIP, MRPL37, MRPS34, MT-CO2, MTARC1, MTCH2, MTDH, MTHFD1, MTHFD1L, MTHFD2, MYCBP2, MYH10, MYH14, MYH9, MYL12A, MYL6, MYO1B, MYO1C, MYO1D, MYO1E, MYO5A, MYO6, NACA, NAPA, NCLN, NDUFA13, NDUFS1, NDUFS2, NDUFS3, NDUFS7, NDUFV1, NIPSNAP1, NIPSNAP2, NME2, NNT, NOMO1, NONO, NOP2, NPM1, NSDHL, NSF, NT5DC2, NTPCR, NUCLEOLIN, NUP205, NUP210, NUP93, OAT, OPA1, PABPC1, PABPC4, PAM16, PARP1, PCBP1, PCBP2, PCNA, PCYOX1, PDHA1, PDHB, PDIA3, PDIA6, PDZD8, PEX14, PFKL, PFKM, PGAM5, PGRMC1, PGRMC2, PHB1, PHB2, PHGDH, PIGK, PIGS, PIGT, PIP, PKM, PLEC, POF1B, POLR2B, POR, PPIB, PPP1CB, PPP1CC, PPP1R12A, PPP1R9B, PPP2CA, PPP2R1A, PPP6C, PRAF2, PRDX1, PRDX2, PRDX3, PREB, PRKDC, PRPF19, PRPF8, PRPS1, PSMC1, PSMC2, PSMC3, PSMC4, PSMC5, PSMC6, PSMD1, PSMD2, PSMD3, PTBP1, PTDSS1, PTGES2, PTPMT1, PTPN1, PTRH2, PUM1, PYCR1, PYCR2, RAB10, RAB11A, RAB14, RAB1A, RAB1B, RAB21, RAB2A, RAB5A, RAB5C, RAB6A, RAB6C, RAB7A, RAB8A, RACK1, RAI14, RALA, RAN, RAP1B, RARS1, RBBP4, RBM14, RBM4, RBMX, RCE1, RCN2, RDH11, RFT1, RHOA, RHOT2, RNF5, RPA1, RPL10, RPL10A, RPL11, RPL12, RPL13, RPL13A, RPL14, RPL15, RPL17, RPL18, RPL18A, RPL19, RPL21, RPL22, RPL22L1, RPL23, RPL23A, RPL24, RPL26, RPL27, RPL27A, RPL28, RPL3, RPL30, RPL31, RPL34, RPL35, RPL35A, RPL36A, RPL37A, RPL38, RPL4, RPL5, RPL6, RPL7, RPL7A, RPL8, RPLP0, RPLP1, RPLP2, RPN1, RPN2, RPS10, RPS11, RPS12, RPS13, RPS14, RPS15, RPS15A, RPS16, RPS17, RPS18, RPS19, RPS2, RPS20, RPS23, RPS24, RPS25, RPS26, RPS27, RPS27A, RPS3, RPS3A, RPS4X, RPS5, RPS6, RPS7, RPS8, RPS9, RPSA, RRBP1, RUVBL1, RUVBL2, S100A7, S100A8, S100A9, SACM1L, SAFB, SBSN, SCAMP3, SCARB2, SCD, SCFD1, SCO2, SDHA, SDHB, SEC11A, SEC13, SEC16A, SEC22B, SEC61A1, SEC61B, SEC62, SEC63, SELENOI, SERBP1, SERPINB12, SERPINB3, SERPINH1, SF3B3, SFN, SFPQ, SFXN1, SGPL1, SHMT2, SLC12A2, SLC16A1, SLC19A1, SLC1A5, SLC25A11, SLC25A13, SLC25A22, SLC25A3, SLC25A5, SLC25A6, SLC27A4, SLC29A1, SLC35B2, SLC38A2, SLC39A14, SLC3A2, SLC7A1, SLC7A5, SLIRP, SLMAP, SMC1A, SMC3, SMC4, SNRNP200, SNRPB, SNRPD2, SNRPD3, SOAT1, SPCS2, SPCS3, SPECC1L, SPNS1, SPTAN1, SPTBN1, SPTLC1, SPTLC2, SRPRA, SRPRB, SRSF1, SRSF3, SRSF7, SSBP1, SSR1, SSR4, SSRP1, STIM1, STIP1, STOML2, STRIP1, STRN, STRN3, STRN4, STT3A, STT3B, STX12, STX18, STX4, STX5, STXBP3, SUCLA2, SUPT16H, SURF4, SYNE1, TARDBP, TARS2, TBL2, TCAF1, TCP1, TECR, TFRC, TGM3, TIMM44, TIMM50, TJP1, TM9SF2, TM9SF3, TM9SF4, TMCO1, TMED10, TMED2, TMED3, TMED4, TMED5, TMED7, TMED9, TMEM205, TMEM33, TMEM38B, TMEM43, TMOD1, TMOD3, TMPO, TMX1, TMX2, TNPO1, TOMM22, TOMM40, TOMM70, TOR1AIP1, TPI1, TPM3, TPM4, TRA2B, TRAFD1, TRIM28, TRIM32, TRMT10C, TSPAN3, TUBA1A, TUBA1B, TUBA1C, TUBB, TUBB2B, TUBB4B, TUBB6, TUBB8, TUFM, TWF1, UBAP2L, UBE2G2, UBE3C, UBR5, UBXN4, UFSP2, UGGT1, UNC45A, UPF1, UQCRC1, UQCRC2, UQCRFS1, USP54, USP9X, VAMP3, VAMP7, VAPA, VAPB, VCP, VDAC1, VDAC2, VDAC3, VIM, WDR6, WRNIP1, XPO1, XRCC5, XRCC6, YBX1, YIPF5, YTHDF2, YWHAE, YWHAZ, ZC3H7A, ZMPSTE24

Column: jvi.00424-23-s0002.xlsx-S2_nsp12_Cterm-Unnamed_2
Caption: jvi.00424-23-s0002.xlsxInteractome/mass spectrometry data  Click here for additional data file
Genes (757): AAAS, AARS2, ABCD3, ABCF1, ABCF2, ACAD11, ACAD9, ACADM, ACADSB, ACAT1, ACOT9, ACSL3, ACTG1, ACTN4, ACTR2, ACTR3, ADRM1, AFG3L2, AGPS, AIFM1, AIMP2, AKAP8L, ALB, ALDH18A1, ALDH1B1, ALDH2, ALDH3A2, ALDOA, ALG1, ALG5, ALYREF, AMBRA1, AMFR, AMOT, ANXA2, AP2A2, AP3B1, AP3D1, APMAP, ARF4, ARG1, ARL6IP1, ARL6IP5, ARL8B, ARPC1A, ARPC2, ARPC4, ATAD3A, ATG9A, ATP13A1, ATP1A1, ATP1B3, ATP2A2, ATP2B1, ATP5F1A, ATP5F1B, ATP5F1C, ATP5MG, ATP5PB, ATP5PO, AUP1, B4GAT1, BAG2, BAG5, BAG6, BCAP31, BSG, BTF3, BUB3, C1QBP, CAD, CALML5, CANX, CAPRIN1, CAPZA1, CAPZB, CASP14, CCAR2, CCDC124, CCDC47, CCT2, CCT3, CCT4, CCT5, CCT6A, CCT7, CCT8, CD47, CDC42, CDK5, CDKAL1, CDSN, CFL1, CHD4, CHP1, CISD2, CKAP4, CKAP5, CLN6, CLPB, CLPTM1, CLPTM1L, CLPX, CLTC, CNOT1, COMT, COPA, COPB1, COPB2, COPE, COPG1, COQ8B, CORO1C, COX4I1, COX6C, COXFA4, CPNE3, CS, CSE1L, CSNK2A1, CSNK2A2, CSNK2B, CTNND1, CYB5B, CYB5R1, CYB5R3, CYC1, CYP51A1, DAD1, DARS1, DBN1, DBT, DCAKD, DCD, DDB1, DDOST, DDRGK1, DDX1, DDX17, DDX20, DDX21, DDX39A, DDX3X, DDX5, DECR1, DHCR24, DHCR7, DHX30, DHX9, DNAJA1, DNAJA2, DNAJA3, DNAJA4, DNAJB1, DNAJB11, DNAJB12, DNAJB6, DNAJC1, DNAJC10, DNAJC19, DNAJC7, DOCK7, DOLPP1, DPM1, DRG1, DSC1, DSG1, DSG2, DSP, DYNC1H1, DYNLL1, EARS2, EBP, EEF1A1, EEF1E1, EEF1G, EEF2, EFTUD2, EIF2S1, EIF2S2, EIF2S3, EIF4A1, EIF5, EIF5B, ELAVL1, EMC1, EMC2, EMC4, EMC6, EMC7, EMC8, EMD, ENO1, EPHX1, EPPK1, EPRS1, ERLIN2, ERP44, ESYT1, ESYT2, ETFA, FABP5, FAF2, FAM3C, FAR1, FARSA, FASN, FASTKD2, FASTKD5, FDFT1, FKBP8, FLG, FLG2, FLII, FLNA, FMR1, FNDC3A, FTSJ1, FXR1, G3BP2, GALNT2, GANAB, GAPDH, GCDH, GCN1, GEMIN4, GGCX, GHDC, GIGYF2, GLG1, GLUD1, GNAI3, GNB1, GNB2, GNL3, GNPAT, GOLT1B, GPAA1, GPX8, GSN, GTF3C5, GTPBP6, H1-4, H2AC11, H2BC3, H3C1, H4C13, HACD3, HACL2, HADHA, HADHB, HAT1, HAX1, HBS1L, HDHD5, HELLS, HK2, HLA-A, HLA-B, HLA-C, HM13, HMOX1, HMOX2, HNRNPA1, HNRNPA2B1, HNRNPA3, HNRNPC, HNRNPD, HNRNPF, HNRNPH1, HNRNPK, HNRNPM, HNRNPU, HRNR, HSD17B10, HSD17B11, HSD17B12, HSD17B4, HSDL2, HSP90AA1, HSP90AB1, HSP90B1, HSPA1A, HSPA4, HSPA5, HSPA8, HSPA9, HSPD1, HSPH1, HUWE1, IARS1, IARS2, IGF2BP1, IKBIP, ILF2, ILF3, IMMT, IMPDH2, IPO4, IPO7, IQGAP1, IQGAP2, IRS4, ITPR2, JAGN1, JUP, KARS1, KPNA2, KPNB1, KPRP, KRT1, KRT14, KRT15, KRT16, KRT17, KRT2, KRT3, KRT6A, KRT77, KRT78, KRT9, KTN1, L2HGDH, LBR, LCLAT1, LDHB, LETM1, LIMA1, LMAN1, LMAN2, LMNA, LPCAT1, LPCAT2, LRCH3, LRPPRC, LRRC59, LRRFIP2, LYAR, MAGED2, MAGT1, MATR3, MCM3, MCM5, MCM7, MDN1, MGAT2, MIF, MLEC, MMGT1, MOB4, MOGS, MOV10, MPDU1, MPRIP, MRPL37, MRPS34, MSH6, MSN, MT-CO2, MTARC1, MTCH2, MTDH, MTHFD1, MTHFD1L, MTHFD2, MTREX, MYCBP2, MYH10, MYH14, MYH9, MYL12A, MYL6, MYO1B, MYO1C, MYO1D, MYO1E, MYO5A, MYO6, NACA, NAPA, NCLN, NDUFS1, NDUFS2, NDUFS3, NDUFS7, NDUFV1, NIPSNAP1, NIPSNAP2, NME2, NNT, NOC4L, NOMO1, NONO, NPM1, NSDHL, NSF, NSUN2, NT5DC2, NTPCR, NUCLEOLIN, NUP205, NUP210, NUP93, OAT, OPA1, PABPC1, PABPC4, PAM16, PARP1, PCBP1, PCBP2, PCNA, PCYOX1, PDF, PDHA1, PDHB, PDIA3, PDIA5, PDIA6, PES1, PEX14, PFKL, PFKM, PGAM5, PGRMC1, PGRMC2, PHB1, PHB2, PHGDH, PIGK, PIGS, PIGT, PIP, PKM, PKP1, POLD1, POLDIP2, POLR2B, POR, PPIB, PPP1CB, PPP1CC, PPP1R12A, PPP1R9B, PPP2CA, PPP2R1A, PPP6C, PRAF2, PRDX1, PRDX2, PRDX3, PREB, PRKDC, PRMT5, PRPF19, PRPF6, PRPF8, PRPS1, PSMC1, PSMC2, PSMC3, PSMC4, PSMC5, PSMC6, PSMD1, PSMD2, PSMD3, PTBP1, PTDSS1, PTGES2, PTPMT1, PTPN1, PTRH2, PUM1, PYCR1, PYCR2, RAB10, RAB11A, RAB14, RAB1A, RAB1B, RAB21, RAB2A, RAB5A, RAB5C, RAB6A, RAB6C, RAB7A, RAB8A, RACK1, RAI14, RALA, RAN, RAP1B, RARS1, RBBP4, RBM14, RBMX, RCE1, RCN2, RDH11, RFT1, RHOA, RHOT2, RNF5, RPA1, RPL10, RPL10A, RPL11, RPL12, RPL13, RPL13A, RPL14, RPL15, RPL17, RPL18, RPL18A, RPL19, RPL21, RPL22, RPL22L1, RPL23, RPL23A, RPL24, RPL26, RPL27, RPL27A, RPL28, RPL3, RPL30, RPL31, RPL34, RPL35, RPL35A, RPL36A, RPL37A, RPL38, RPL4, RPL5, RPL6, RPL7, RPL7A, RPL8, RPLP0, RPLP1, RPLP2, RPN1, RPN2, RPS10, RPS11, RPS12, RPS13, RPS14, RPS15A, RPS16, RPS17, RPS18, RPS19, RPS2, RPS20, RPS23, RPS24, RPS25, RPS26, RPS27, RPS27A, RPS3, RPS3A, RPS4X, RPS5, RPS6, RPS7, RPS8, RPS9, RPSA, RRBP1, RUVBL1, RUVBL2, S100A8, S100A9, SACM1L, SCAMP3, SCARB2, SCCPDH, SCD, SCFD1, SCO2, SDHA, SDHB, SEC11A, SEC13, SEC16A, SEC22B, SEC61A1, SEC61B, SEC62, SEC63, SELENOI, SEMG1, SERBP1, SERPINB12, SERPINB3, SERPINH1, SFN, SFPQ, SFXN1, SGPL1, SHMT2, SLC12A2, SLC16A1, SLC19A1, SLC1A5, SLC25A11, SLC25A13, SLC25A22, SLC25A3, SLC25A5, SLC25A6, SLC27A4, SLC30A7, SLC35B2, SLC38A2, SLC39A14, SLC3A2, SLC7A1, SLC7A5, SLIRP, SMC1A, SMC3, SMC4, SND1, SNRNP200, SNRPB, SNRPD2, SNRPD3, SOAT1, SPCS2, SPCS3, SPECC1L, SPNS1, SPRR2B, SPTLC1, SPTLC2, SQSTM1, SRP54, SRP68, SRP72, SRPRA, SRPRB, SRSF1, SRSF3, SRSF6, SRSF7, SSBP1, SSR1, SSR4, SSRP1, STIM1, STIP1, STOML2, STRN, STT3A, STT3B, STUB1, STX12, STX4, STX5, STXBP3, SUCLA2, SUPT16H, SURF4, SYNE1, TARDBP, TARS2, TBL2, TCAF1, TCP1, TECR, TELO2, TFRC, TIMM44, TIMM50, TJP1, TM9SF2, TM9SF3, TM9SF4, TMCO1, TMED10, TMED2, TMED4, TMED5, TMED7, TMED9, TMEM205, TMEM33, TMEM38B, TMEM43, TMOD1, TMOD3, TMPO, TMX1, TMX2, TNPO1, TOMM22, TOMM40, TOMM70, TOR1AIP1, TPI1, TPM3, TPM4, TRAFD1, TRIM28, TRIM32, TRMT10C, TSPAN3, TUBA1A, TUBA1B, TUBA1C, TUBB, TUBB2B, TUBB4B, TUBB6, TUBB8, TUBG1, TUFM, TXLNA, UBAP2L, UBE2G2, UBE3C, UBR5, UBXN4, UFSP2, UGGT1, UNC45A, UPF1, UQCRC1, UQCRC2, USP9X, VAMP3, VAPA, VAPB, VCP, VDAC1, VDAC2, VDAC3, VIM, WDR6, WRNIP1, XPO1, XRCC5, XRCC6, YBX1, YIPF5, YTHDF2, YWHAE, YWHAZ, ZMPSTE24

Column: jvi.00424-23-s0002.xlsx-S3_nsp12_Nterm_high_confidence-PreyGene
Caption: jvi.00424-23-s0002.xlsxInteractome/mass spectrometry data  Click here for additional data file
Genes (115): ACADM, ACSL3, AIFM1, ALDH1B1, ATAD3A, ATP1A1, ATP2A2, ATP5F1A, ATP5F1C, ATP5PO, AUP1, BAG2, CAD, CCT2, CCT3, CCT4, CCT5, CCT6A, CCT7, CCT8, CLPB, CLPX, CLTC, COPA, CSE1L, DARS1, DHCR24, DNAJA1, DNAJA2, DNAJA3, DNAJB12, DNAJC7, DPM1, EEF1A1, EEF1G, EMD, EPPK1, EPRS1, ESYT1, FAF2, FAR1, FDFT1, GANAB, GNB2, HADHA, HADHB, HLA-C, HNRNPF, HNRNPK, HNRNPM, HSD17B12, HSP90AB1, HSP90B1, HSPA1A, HSPA5, HSPA8, HSPA9, IGF2BP1, IMPDH2, IRS4, KPNB1, LRPPRC, MCM3, MCM7, MTHFD1, MTHFD1L, NDUFS2, NDUFS3, NOMO1, NSDHL, NUP210, PABPC1, PDHB, PHGDH, PPP2R1A, PRKDC, PYCR2, RAB6A, RPL10, RPL11, RPL3, RPL4, RPS18, RPS19, RPS26, RPS27A, RPS4X, RPS7, RUVBL1, RUVBL2, SACM1L, SEC16A, SEC61A1, SEC61B, SERBP1, SERPINH1, SLC25A3, SLC3A2, SPTLC1, SRPRB, STRN3, STX12, TARS2, TCP1, TFRC, TIMM50, TOMM70, TUBA1B, TUBB, TUBB4B, TUFM, UQCRC1, VCP, WDR6, XPO1

Column: jvi.00424-23-s0002.xlsx-S4_nsp12_Cterm_high_confidence-PreyGene
Caption: jvi.00424-23-s0002.xlsxInteractome/mass spectrometry data  Click here for additional data file
Genes (56): ACSL3, AIFM1, ATAD3A, ATP1A1, ATP2A2, BAG2, CAD, CCT2, CCT3, CCT4, CCT5, CCT6A, CCT7, CCT8, CLPB, CLPX, COPA, DARS1, DHCR24, DNAJA1, DNAJA2, DNAJB12, DNAJC7, EPRS1, ESYT1, FAR1, HADHA, HLA-C, HSP90AB1, HSPA1A, HSPA5, HSPA8, HSPH1, IRS4, LRPPRC, MTHFD1L, NUP210, PDHB, PHGDH, PRKDC, RPL3, RPS27A, RUVBL1, RUVBL2, SERPINH1, SLC3A2, SRPRB, TARS2, TCP1, TIMM50, TMX1, TUBB4B, TUFM, VCP, WDR6, WRNIP1
